Source: Rummagene, which extracts columns of genes from supplementary tables. Genes are given as human symbols even where the study used another organism, and not in the table's order.

Genes (5): ATG5, ATP13A2, BAG3, LAMP1, OPTN
Column: main.nxml-Table_2-Unnamed_0

Paper: PMC11786884
